Paper: PMC12860264
Gene lists read by software from the paper's tables and supplementary files (Rummagene). Names were converted to human gene symbols, whatever the organism studied; row order is not kept.

Column: mmc1.docx-0-gene_survival
Genes (18): BMP8A, CDH3, CLDN10, CLDN16, DTX4, HLA-G, KLK10, KLK7, LIPH, LPAR5, NELL2, PRR15, QPCT, RXRG, SEMA3D, SPOCK2, TMT1B, TNFRSF12A
